Source: Rummagene, which extracts columns of genes from supplementary tables. Genes are given as human symbols even where the study used another organism, and not in the table's order.

Genes (12): MT-ATP6, MT-ATP8, MT-CO1, MT-CO2, MT-CO3, MT-ND1, MT-ND2, MT-ND3, MT-ND4, MT-ND4L, MT-ND5, MT-ND6
Column: TMDN_3_1413294.nxml--Unnamed_0
Caption: bp for B. splendens (AB571120). Both mitogenomes contained 37 genes, and a control region (**Table 1**)  Comparison of nucleotide length, AT content, start codon, stop codon and nucleotide sequence diversity between the three complete mitochondrial genomes of Betta pi (AB920288), B. splendens (AB571120) and B. splendens (KR527219)Gene12S rRNA16S rRNAND1ND2COICOIIATP8ATP6COIIIND3ND4LND4ND5ND6CytBControl regionEntire genome

Paper: PMC7800884
